Paper: PMC6941985
Source: Rummagene, which extracts columns of genes from supplementary tables. Genes are given as human symbols even where the study used another organism, and not in the table's order.

Column: 42003_2019_716_MOESM3_ESM.xlsx-Figure_1B-Unnamed_0
Caption: a Heatmap of CYPs expression changes upon MC3 treatment for **1**  Supplementary Data 1
Genes (18): CYP17A1, CYP19A1, CYP24A1, CYP4F2, CYP11A1, CYP4A11, CYP2A6, CYP3A5, CYP2E1, CYP1A1, CYP2C9, KEAP1, CYP3A4, CYP2J2, CYP11B1, CYP2C8, NQO1, CYP2D6
